Paper: PMC4510071
Gene lists read by software from the paper's tables and supplementary files (Rummagene). Names were converted to human gene symbols, whatever the organism studied; row order is not kept.

Column: mmc2.xlsx-CSF_Protein_Abundances-Symbol
Caption: Supplementary material
Genes (1257): A1BG, A2M, A4GALT, ABCA2, ABCB9, ABHD14A, ABHD14B, ABI3BP, ACAN, ACE, ACHE, ACP6, ACVR1B, ACYP2, ADA2, ADAM10, ADAM11, ADAM15, ADAM17, ADAM22, ADAM23, ADAM28, ADAM9, ADAMDEC1, ADAMTS1, ADAMTS4, ADAMTS8, ADAMTSL2, ADGRA3, ADGRB1, ADGRB2, ADGRB3, ADGRG1, ADGRL1, ADGRL2, ADGRL3, ADH1B, AEBP1, AFM, AGA, AGRN, AGT, AHSG, AJAP1, AKR1B1, ALB, ALCAM, ALDH1A1, ALDOA, ALDOB, ALDOC, AMBP, AMY2B, ANG, ANGPTL1, ANGPTL2, ANGPTL4, ANGPTL7, ANPEP, ANTXR1, ANXA1, ANXA2, ANXA5, AOC3, AP1B1, AP2A2, AP2B1, APLP1, APLP2, APOA1, APOA2, APOA4, APOB, APOC1, APOC2, APOC3, APOD, APOE, APOF, APOH, APOL1, APOM, APP, ARHGDIA, ARL8B, ARMH4, ARSA, ARSB, ARSG, ART3, ASAH1, ASAH2, ASPH, ASTN1, ATF6, ATF6B, ATP1A1, ATP1B1, ATP1B2, ATP6AP1, ATP6AP2, ATRN, AVP, AXL, AZGP1, B2M, B3GALNT1, B3GAT3, B3GNT2, B3GNT9, B4GALNT1, B4GALNT4, B4GALT1, BACE1, BAMBI, BASP1, BCAM, BCAN, BCHE, BGN, BLMH, BLVRB, BMP1, BOC, BPNT2, BSG, BST1, BTD, C11orf87, C16orf89, C1GALT1, C1QA, C1QB, C1QC, C1QL1, C1QL3, C1QTNF3, C1QTNF4, C1QTNF5, C1R, C1RL, C1S, C2, C3, C4BPA, C5, C6, C7, C8A, C8B, C8G, C9, CA1, CA10, CA11, CA14, CA2, CA3, CA4, CACHD1, CACNA2D1, CACNA2D2, CACNA2D3, CADM1, CADM2, CADM3, CADM4, CALB1, CALB2, CALR, CALY, CAMK2A, CAMK2B, CAMK2D, CAMK2G, CANT1, CANX, CAPG, CAPZA2, CARTPT, CBLN1, CBLN2, CBLN3, CBLN4, CBR1, CCDC126, CCDC80, CCK, CCN2, CD109, CD14, CD163, CD177, CD200, CD248, CD320, CD44, CD46, CD55, CD59, CD5L, CD74, CD81, CD9, CD93, CD99L2, CDH1, CDH10, CDH11, CDH12, CDH13, CDH15, CDH2, CDH20, CDH22, CDH4, CDH5, CDH6, CDH7, CDH8, CDH9, CEL, CELSR2, CELSR3, CEMIP, CETP, CFB, CFD, CFH, CFHR2, CFHR3, CFHR5, CFI, CFL1, CFP, CGREF1, CHAD, CHGA, CHGB, CHI3L1, CHI3L2, CHID1, CHIT1, CHL1, CHRD, CHRDL1, CHST10, CHST12, CHST15, CHST3, CHST6, CHSY3, CKB, CKM, CLEC11A, CLEC3B, CLIC1, CLIC4, CLN5, CLSTN1, CLSTN2, CLSTN3, CLU, CLUL1, CNDP1, CNPY3, CNTFR, CNTN1, CNTN2, CNTN3, CNTN4, CNTN5, CNTN6, CNTNAP2, CNTNAP3, CNTNAP4, CNTNAP5, COCH, COL11A1, COL12A1, COL14A1, COL15A1, COL16A1, COL18A1, COL1A1, COL1A2, COL28A1, COL3A1, COL4A2, COL5A1, COL6A1, COL6A2, COL6A3, COLEC12, COMP, COPB2, CORO1A, COTL1, CP, CPAMD8, CPB2, CPD, CPE, CPM, CPN1, CPN2, CPQ, CPVL, CPXM1, CPXM2, CRABP1, CRB2, CRELD1, CRIM1, CRISP3, CRP, CRTAC1, CRYM, CSF1, CSF1R, CSF2RA, CSPG4, CSRP1, CST1, CST3, CST6, CTBS, CTSB, CTSC, CTSD, CTSF, CTSH, CTSL, CTSO, CTSS, CTSZ, CUTA, CXCL16, CYCS, CYRIB, CYTL1, DAG1, DBH, DBI, DCBLD2, DCC, DCHS1, DCN, DDAH1, DDAH2, DDB1, DDR1, DGCR2, DHH, DIPK1C, DIPK2B, DISP3, DKK3, DLD, DLK2, DLST, DMKN, DNAJC3, DNASE1L1, DNASE2, DNER, DNM1, DPP10, DPP6, DPP7, DPT, DPYSL2, DSC1, DSC2, DSG2, DSP, DTD1, DYNLL2, ECM1, ECM2, EDIL3, EEF2, EFCAB14, EFEMP1, EFEMP2, EFNA1, EFNA3, EFNA5, EFNB1, EFNB2, EGFLAM, EGFR, EMILIN3, ENDOD1, ENO1, ENO2, ENO3, ENPP2, ENPP4, ENPP5, ENPP6, ENTPD6, EPDR1, EPHA10, EPHA4, EPHA5, EPHA6, EPHA7, EPHB2, EPHB3, EPHB6, ERAP1, ERAP2, ERBB3, ERBB4, ERP44, ESAM, EXT1, EXT2, EXTL2, EXTL3, EZR, F10, F11, F12, F13A1, F13B, F2, F5, F9, FABP3, FABP5, FABP7, FAH, FAIM2, FAM174A, FAM20B, FAM20C, FAM234B, FAM3A, FAM3C, FAT1, FAT2, FAT3, FBLN1, FBLN2, FBLN5, FBLN7, FBN1, FBN2, FCGBP, FCGR2A, FCGR3A, FETUB, FGA, FGB, FGFBP2, FGFR1, FGFR2, FGFR3, FGFR4, FGG, FGL2, FKBP1A, FKRP, FLNA, FLNB, FLNC, FLRT1, FLRT2, FLRT3, FMOD, FN1, FOLR1, FOLR2, FREM2, FRRS1L, FRZB, FSCN1, FSTL1, FSTL3, FSTL4, FSTL5, FTH1, FUCA1, FUCA2, FZD8, GAA, GAL3ST4, GALC, GALNS, GALNT1, GALNT10, GALNT13, GALNT15, GALNT16, GALNT17, GALNT18, GALNT2, GALNT5, GALNT6, GALNT7, GALNTL6, GANAB, GAP43, GAPDH, GAS1, GAS6, GASK1A, GASK1B, GBA1, GC, GDA, GDF11, GDI1, GDI2, GFAP, GFRA1, GFRA2, GFRA3, GGCT, GGH, GGT7, GLB1, GLCE, GLDN, GLG1, GLO1, GLOD4, GLRX, GM2A, GMFB, GNB1, GNPDA1, GNPTG, GNS, GOLIM4, GOLM1, GOLM2, GOT1, GPC1, GPC4, GPC6, GPI, GPLD1, GPNMB, GPR158, GPR180, GPR37, GPX3, GRB2, GRIA2, GRIA4, GRN, GSN, GSR, GSS, GSTM2, GSTO1, GSTP1, HABP2, HAPLN2, HAPLN4, HAVCR2, HBB, HEATR1, HEPACAM, HEPH, HEXA, HEXB, HGFAC, HK1, HLA-A, HMCN1, HP, HPRT1, HPX, HRG, HS6ST1, HS6ST3, HSP90AA1, HSP90B1, HSPA13, HSPA4, HSPA5, HSPA8, HSPE1, HSPG2, HTRA1, HYAL1, HYOU1, ICAM1, ICAM2, ICAM5, ICOSLG, IDH1, IDS, IDUA, IFI30, IFNAR1, IGF1, IGF2, IGF2R, IGFALS, IGFBP1, IGFBP2, IGFBP3, IGFBP4, IGFBP5, IGFBP6, IGFBP7, IGFBPL1, IGLON5, IGSF1, IGSF21, IGSF8, IL18BP, IL1RAP, IL1RAPL1, IL6R, IL6ST, IMPA1, ISLR, ISLR2, ITGB2, ITGBL1, ITIH1, ITIH2, ITIH3, ITIH4, ITIH5, ITM2B, ITM2C, JAG1, JAM2, JAM3, JCHAIN, KCTD12, KDR, KIAA0319, KIAA0319L, KIAA1549L, KIT, KITLG, KLK10, KLK11, KLK6, KLK7, KLKB1, KNG1, KRT1, KRT10, KRT2, KRT3, KRT35, KRT4, KRT5, KRT71, KRT75, KRT77, KRT84, KRT85, KRT9, L1CAM, LAIR1, LAIR2, LAMA2, LAMA3, LAMA4, LAMA5, LAMB1, LAMB2, LAMC1, LAMC3, LAMP1, LAMP2, LAYN, LBP, LCAT, LCN2, LCP1, LDHB, LDLR, LEFTY2, LFNG, LGALS1, LGALS3, LGALS3BP, LGI1, LGMN, LHPP, LILRB4, LINGO1, LINGO2, LINGO3, LMAN1, LMAN2, LOX, LOXL1, LPA, LRFN2, LRG1, LRIG1, LRIG2, LRP1, LRP11, LRP1B, LRP2, LRP4, LRP8, LRRC4, LRRC4B, LRRC4C, LRRN1, LRRTM2, LRTM2, LSAMP, LSR, LTA4H, LTBP1, LTBP2, LTBP3, LTBP4, LTF, LUM, LY6H, LYNX1, LYPD1, LYVE1, LYZ, MAG, MAMDC2, MAN1A1, MAN1A2, MAN1B1, MAN1C1, MAN2A1, MAN2A2, MAN2B1, MAN2B2, MANBA, MANEAL, MANSC1, MARCO, MASP1, MATN2, MB, MCAM, MDGA1, MDGA2, MDH1, MDH2, MDK, MEGF10, MEGF8, MEGF9, MELTF, MERTK, MESD, MET, METRN, METRNL, METTL21A, MFAP2, MFAP4, MFAP5, MFGE8, MFRP, MGAT1, MGAT2, MGAT5, MGP, MIA, MIA3, MIF, MINPP1, MLEC, MMP14, MMP2, MMRN2, MOG, MPI, MRC1, MRC2, MSLN, MSN, MST1, MSTN, MXRA8, MYDGF, MYOC, NAGA, NAGLU, NAXE, NCAM1, NCAM2, NCAN, NCSTN, NDRG2, NDRG4, NDST1, NECTIN1, NEGR1, NELL1, NELL2, NENF, NEO1, NETO1, NETO2, NEU1, NFASC, NGFR, NHLRC3, NICOL1, NID1, NID2, NIF3L1, NLGN1, NLGN2, NLGN3, NLGN4X, NME2, NOTCH1, NOTCH2, NOTCH3, NPC1, NPC2, NPDC1, NPEPPS, NPNT, NPTX1, NPTX2, NPTXR, NPY, NQO2, NRCAM, NRG3, NRN1, NRP1, NRP2, NRXN1, NRXN2, NRXN3, NSF, NTM, NTNG1, NTNG2, NTRK2, NTRK3, NUCB1, NUCB2, NUDT3, NUDT5, NUTF2, NXPH1, NXPH4, OAF, OGN, OLFM1, OLFM2, OLFML1, OLFML2A, OLFML2B, OLFML3, OMD, OMG, OPCML, ORM1, ORM2, OS9, OSCAR, OXR1, OXT, P4HB, PAM, PAMR1, PAPLN, PAPPA2, PARK7, PBXIP1, PCDH1, PCDH10, PCDH12, PCDH17, PCDH19, PCDH7, PCDH8, PCDH9, PCDHA9, PCDHAC2, PCDHGC5, PCMT1, PCOLCE, PCSK1, PCSK1N, PCSK2, PCSK9, PCYOX1, PDCD6IP, PDGFA, PDGFB, PDGFD, PDGFRB, PDIA3, PDIA4, PDIA6, PDYN, PEBP1, PEBP4, PENK, PFN1, PGAM1, PGD, PGK1, PGLS, PGLYRP2, PGM1, PI16, PIANP, PIK3IP1, PILRA, PITHD1, PKD1, PKDCC, PKM, PLA2G15, PLAUR, PLBD2, PLD3, PLD4, PLG, PLOD1, PLOD3, PLS1, PLS3, PLTP, PLXDC1, PLXDC2, PLXNA1, PLXNA2, PLXNB1, PLXNB2, PLXNB3, PLXNC1, PLXND1, PNOC, PODN, PODXL2, POFUT4, POMGNT1, POMK, PON1, PON2, POSTN, PPIA, PPIB, PPIC, PPP5C, PPT1, PRAP1, PRCP, PRDX1, PRDX2, PRDX6, PRELP, PREP, PRG4, PRKAR1A, PRKCSH, PRL, PRNP, PROC, PROCR, PROS1, PROZ, PRPH, PRRT2, PRRT3, PSAP, PSAT1, PSMB1, PTGDS, PTK7, PTN, PTPRD, PTPRF, PTPRG, PTPRJ, PTPRK, PTPRM, PTPRN, PTPRN2, PTPRR, PTPRS, PTPRT, PTPRU, PTPRZ1, PVR, PXDN, PZP, QDPR, QPCT, QSOX1, QSOX2, RAD23B, RARRES2, RBP3, RBP4, RCN1, RDX, RECK, RELN, RELT, RFNG, RGMA, RGMB, RGN, RHOA, RIDA, RMDN3, RNASE1, RNASE2, RNASE4, RNASE6, RNASET2, RNF13, RNH1, ROBO1, ROBO2, ROBO4, ROR1, RTN4R, RTN4RL1, RTN4RL2, S100A1, SAA4, SCG2, SCG3, SCG5, SCN1B, SCN2B, SCN3B, SCRG1, SCRN1, SCUBE1, SCUBE2, SDCBP, SDF4, SELENBP1, SELENOM, SELENOP, SELL, SEMA3A, SEMA3B, SEMA3C, SEMA3F, SEMA3G, SEMA4A, SEMA4B, SEMA4D, SEMA6A, SEMA6B, SEMA6D, SEMA7A, SERPINA1, SERPINA10, SERPINA3, SERPINA4, SERPINA5, SERPINA6, SERPINA7, SERPINB6, SERPINC1, SERPIND1, SERPINE2, SERPINF1, SERPINF2, SERPING1, SERPINI1, SEZ6, SEZ6L, SEZ6L2, SFRP4, SGCE, SH3BGRL, SH3BGRL3, SHBG, SHISA5, SHISA6, SHISA7, SIAE, SIL1, SIRPA, SIRPB1, SKP1, SLC12A2, SLC2A13, SLC38A10, SLC39A10, SLC39A12, SLC3A2, SLC5A5, SLIT1, SLIT3, SLITRK1, SLITRK3, SLITRK4, SLITRK5, SLITRK6, SLPI, SMOC1, SMPD1, SMPDL3A, SNCG, SNED1, SOD1, SOD2, SOD3, SORCS1, SORCS3, SORL1, SORT1, SPARC, SPARCL1, SPINT1, SPINT2, SPOCK1, SPOCK2, SPOCK3, SPON1, SPON2, SPP1, SPRING1, SPRN, SQSTM1, SRPX, SSC5D, SST, ST3GAL6, ST6GAL1, ST6GAL2, ST6GALNAC1, ST8SIA3, ST8SIA5, STAB1, STC2, STMN3, STX12, STX1B, STX7, SULF2, SUMF2, SUSD5, SVEP1, SVIP, SYT1, SYT2, TAFA2, TAFA4, TAFA5, TAGLN, TAGLN2, TAGLN3, TALDO1, TBCA, TCN2, TENM1, TENM3, TENM4, TF, TFRC, TGFB2, TGFBI, TGFBR3, TGOLN2, THBS1, THBS2, THBS3, THBS4, THY1, TIE1, TIMP1, TIMP2, TIMP4, TINAGL1, TKT, TMED4, TMED7, TMED9, TMEFF1, TMEFF2, TMEM132A, TMEM132B, TMEM132C, TMEM132D, TMEM132E, TMEM25, TMEM59L, TMPRSS5, TNC, TNFRSF1A, TNFRSF21, TNR, TNXB, TOR1AIP2, TPBG, TPI1, TPM1, TPM3, TPM4, TPP1, TREM2, TRH, TRHDE, TRIL, TSKU, TTN, TTR, TWSG1, TXN, TXNDC17, TXNDC5, TYRO3, UBE2L3, UBE2V2, UCHL1, ULBP2, UMOD, UNC5C, VAMP2, VASN, VAT1, VCAM1, VCAN, VCL, VGF, VIM, VIT, VLDLR, VMO1, VNN1, VSIG4, VSTM2A, VSTM2B, VTN, VWC2, VWF, WFDC1, WFDC2, WFIKKN2, WSCD1, XPNPEP1, XXYLT1, XYLT1, XYLT2, YWHAE, ZP2

Column: mmc3.xls-Sheet0-2000-2014_Ingenuity_Systems_Inc_All_rights_reserved
Caption: Supplementary material
Genes (150): ACE, ACTR2, ACTR3, ADAM10, ADAM11, ADAM12, ADAM15, ADAM17, ADAM22, ADAM23, ADAM28, ADAM9, ADAMTS1, ADAMTS13, ADAMTS2, ADAMTS4, ADAMTS8, AKT3, ARPC1B, ARPC2, BDNF, BMP1, BMP2, BMP5, BMP6, BMP7, CFL1, CRK, CRKL, DCC, DPYSL2, DPYSL5, EFNA1, EFNA3, EFNA5, EFNB1, EFNB2, EFNB3, EGF, ENPEP, EPHA1, EPHA10, EPHA2, EPHA3, EPHA4, EPHA5, EPHA6, EPHA7, EPHB1, EPHB2, EPHB3, EPHB4, EPHB6, ERAP2, ERBB2, FYN, FZD1, FZD10, FZD3, FZD8, FZD9, GNAO1, GNB1, GRB2, HHIP, IGF1, ITGA2, ITGA5, ITGB1, L1CAM, LINGO1, LRRC4C, MAG, MAPK1, MMP2, MMP9, MYL12B, MYL6, NGFR, NRP1, NRP2, NTNG1, NTRK2, NTRK3, PAPPA, PAPPA2, PDGFA, PDGFB, PDGFD, PDIA3, PFN1, PFN2, PLCB1, PLCD1, PLXNA1, PLXNA2, PLXNA3, PLXNB1, PLXNB2, PLXNB3, PLXNC1, PLXND1, PPP3CA, PRKAR1A, PRKAR1B, PRKAR2A, PTK2, PTPN11, RAC3, RAP1B, RGS3, RHOA, ROBO1, ROBO2, RTN4R, SDCBP, SEMA3A, SEMA3B, SEMA3C, SEMA3D, SEMA3E, SEMA3F, SEMA3G, SEMA4A, SEMA4B, SEMA4C, SEMA4D, SEMA4G, SEMA5A, SEMA6A, SEMA6B, SEMA6C, SEMA6D, SEMA7A, SHH, SLIT1, SLIT2, SLIT3, TUBA1A, TUBB3, UNC5A, UNC5B, UNC5C, UNC5D, VASP, VEGFA, VEGFC, VEGFD, WNT4, WNT6
